Paper: PMC10894237 (part 11 of 23)
Gene lists read by software from the paper's tables and supplementary files (Rummagene). Names were converted to human gene symbols, whatever the organism studied; row order is not kept.

Column: 41467_2024_45902_MOESM10_ESM.xlsx-Tab3_GSEA_GMT_Gene_Set-Unnamed_120
Genes (172): ANXA10, OBSL1, ESPL1, COL3A1, FARP1, MACROH2A2, MAP3K6, TNFRSF10B, PLOD1, LAS1L, HSPB8, NDUFB4, OPRD1, LNPK, PABIR3, NRP2, CCNE1, RPL11, BCL2L2, IMPDH1, SLC12A4, PFKM, IGF2BP2, DSCC1, KLHL24, PPP3CA, IGSF21, PCM1, DZIP3, DDHD1, GRIK4, SLC38A10, NCOA2, FARP2, IL20RB, CDC42EP3, ABCG1, NAP1L3, PFKP, CDC20, INHBA, CYTIP, PICK1, RPS19, STXBP6, ZFP36L1, POLA1, FOS, NFKB1, SFN, MX2, CCT6A, TNRC6B, AURKB, DIMT1, HRAS, CDKN3, FGF1, ARMCX5, SPEN, CPT1B, IQCF5, RASL11B, CGN, ITGB1BP2, MEIS2, ETHE1, GHR, WDR4, HDAC5, TMSB15A, PLA2R1, BAALC, EIF5A2, FGD6, RANGAP1, LMO4, PCDH7, MZT2B, BICD1, EIF3D, ALDH6A1, ATP6V1B1, PAK6, MRPL12, GSPT1, GP1BB, HLA-E, NPNT, DSG2, KXD1, ANOS1, KLF6, H4C11, SLK, DDOST, LRATD2, BEX4, JAK2, RBM14, MCC, NR5A1, NOP56, NAMPT, ITGB1, PCBP1, FADS2, CTSD, CSTL1, PPP1R16B, CTNS, FGFRL1, DENND4C, INAFM1, TXNIP, JPH1, PRRT3, NLN, KLHL31, EGLN1, OR56B1, TSPAN13, NR2F2, FGFR4, PARP16, DLX6, RFTN1, ELOVL5, BRIX1, KRT8, JUND, PRSS8, VEGFC, FFAR4, CLDN17, MATK, CCDC134, BORCS8, PIAS1, CTTNBP2NL, H3C11, FTL, OLR1, FCN2, PSMC6, BCAS2, ILF3, MMP14, PGM2, SLC2A5, DIAPH1, PTGDS, PRKDC, GSN, SLC28A1, ARL6IP1, TNIK, MVD, IL17D, TMEM129, UGGT1, PPIL2, MLLT6, CYP7B1, PACS1, HNRNPD, NFIB, LIFR, CGREF1, DAB2, DKC1, ISG15

Column: 41467_2024_45902_MOESM10_ESM.xlsx-Tab3_GSEA_GMT_Gene_Set-Unnamed_121
Genes (168): TNKS, BAIAP2, PRSS8, MOSPD1, SRD5A1, ASIP, SGCD, IL18R1, SYNCRIP, STIP1, BASP1, SFRP5, RALBP1, MTMR10, SLC27A2, ELK1, FKBP14, PRC1, ACSL1, ARHGDIA, VCL, PIERCE1, ISYNA1, FGF5, CIART, NFE2L1, SDC2, POLQ, IFIT2, SMIM14, AATF, PPIL1, DDX10, RFTN1, NMI, ARSF, FARP2, ARPC2, SLC6A6, CFH, KALRN, FAM171A1, KLHL28, UBB, HCFC1R1, GXYLT1, PROX1, BTAF1, CLEC2A, PATZ1, SLC26A6, PTGS2, CENPF, BCL2L1, BUB1, STC2, SREK1IP1, LARP4B, ACOT7, PTPRE, MUC13, FKBP6, SESN3, PHACTR4, COL1A2, MAP3K7, TRIB2, ZNHIT2, PSMB8, AFF1, ANG, PFN2, KRAS, CTCFL, KRT80, PARP10, CHCHD10, SLC1A1, MNAT1, UQCR10, ABCG5, ARHGEF39, BCL2L2, FARP1, RIPOR2, INHBE, RPL3L, MRPS22, RHBDL3, SPTBN1, SKAP2, TGFBR1, SLC1A4, S100A6, LUC7L, ROBO3, KLF6, CARM1, PPEF1, SERBP1, PIM1, E2F1, CCN2, NES, MISP, FDXR, RAD18, DEPDC1, NEDD4L, DENND5A, CXCL1, SNX22, SERINC5, NADK, DNAJC2, NNAT, NLGN1, ADCYAP1, ACER2, NRIP2, KLHL21, NHP2, HES1, RPL32, PSPH, RPS20, TNS1, MAGEA4, EIF2AK2, GPATCH2, ANKH, MKRN2, DDIT4, PLAAT4, GLRX, ERLIN1, AGO4, FGD3, RNF213, ITGAE, KLF9, RPL12, H2AC18, PKNOX1, FAM168B, YTHDC1, LTBP1, HDAC4, RIOX1, WDR37, CTPS1, TTLL4, BCHE, STXBP6, COL6A3, PAIP2B, EBF1, ARNT2, ATP5PO, CCNE2, PDIK1L, TBL1XR1, KRCC1, OLR1, NRAS, NOTCH3, GRK4, NDUFA5

Column: 41467_2024_45902_MOESM10_ESM.xlsx-Tab3_GSEA_GMT_Gene_Set-Unnamed_122
Genes (169): PTGDS, NAV3, ITSN1, BTF3, MYL2, ECPAS, NRXN1, CHML, HBZ, ANKRD1, NAPRT, KLK10, BCLAF1, PRDX3, PITRM1, TTF1, TGM3, NR1D2, NMNAT1, ASPSCR1, TSEN2, CCT2, PIGV, DUT, DHRS3, KHSRP, TACR1, PLOD1, MAP3K8, AKAP13, KBTBD8, CAPN2, IRF4, NME4, ITM2C, ATP4B, HDLBP, TNFRSF10A, MAP1LC3B, MRPS25, DTYMK, CASP8AP2, HIRA, TMT1A, ETHE1, LRRC8B, FBLN1, RPS21, FRZB, EZR, MND1, KPNB1, AFF4, TMEM38B, RP2, DDX18, GCKR, SAP30, CTRB1, PAX5, RNF19A, ETFDH, RHOT2, LIF, GMPPB, FOSL1, ALDH5A1, FMNL2, FAM162A, MATK, FANCI, SRGN, MAP2K1, ELL2, TGFB1I1, CCK, IQGAP2, PTBP2, FGR, PRKG2, CHCHD7, PDLIM4, LBH, MYOM2, POLR2H, CLEC3A, RGS11, FARSA, HLA-DRA, NRXN2, RRM2, MT3, RALA, CEBPZ, OLA1, PSEN2, TSPAN5, LEAP2, HCAR1, PIF1, FAM171B, TPGS2, HBA1, CENPW, RSL1D1, DZIP3, SON, PBK, ARHGAP5, CLSPN, TOX2, ARMC8, HINT1, SUSD2, PAQR5, GPC3, NAA20, TDRD7, USP34, PYY, RAPGEF5, LHFPL2, ABCC5, SLC12A5, H2AC4, CAPG, CENPQ, KLK6, NUBPL, KANK4, MT1G, E2F1, HK2, LAMP3, CHRDL2, KIN, INSL4, CSTF2, DCK, HP1BP3, XK, MROH2A, RHOB, ADISSP, ZNF451, FAT3, AMIGO3, CXCL2, BACC1, CFH, MLXIP, CCNT1, PLA2G6, RPL13, LENG8, PDS5B, SOCS3, LIMS1, HEXA, RAB5C, SF3B6, PSMA3, PTTG1IP, UGGT1, CRAT, CHCHD6, ADAM10, FBXO40, PRDX5

Column: 41467_2024_45902_MOESM10_ESM.xlsx-Tab3_GSEA_GMT_Gene_Set-Unnamed_123
Genes (167): PLCH1, ADK, SYT11, DPEP1, KLF6, PTBP1, INSR, PSMA6, TAF7, PODN, AURKA, SELENOK, TRIM58, PAXIP1, MAFF, SLC16A6, RPL13A, H2BC5, RHOG, DHCR24, HDGF, KCNS2, ULK1, MUSK, PRDX4, MRPS27, CCT6A, KPNA2, ALOX15B, LGALS8, PDLIM7, CHKA, FHAD1, SSX2IP, H2AC6, CDC42EP1, PRIM1, IPMK, SRSF4, MATN3, LMOD1, PRMT2, HSPA2, ITGB1, NUP153, C1GALT1, CSTB, FOXM1, KCNU1, CXCL3, CYLD, FNDC3B, WDR83, CPEB3, GATA6, TRAPPC6A, CP, ARHGEF5, TRAP1, ZNF85, KCNC3, SNED1, EYA1, ZWINT, SFRP1, NRP1, GATA3, PNO1, HCN2, FAT4, BCS1L, MAP2K2, POU4F2, ADGRF5, LIN9, P2RY2, FBN2, RAN, RABGEF1, GPX4, APOE, LACC1, SYN1, SGK1, SLC35E1, CEBPG, SHISA2, RASA4, BUB1, RPLP0, ACTL6B, RNFT2, RPS23, PDLIM1, MCM10, IFI6, PUF60, AREG, ATP8A1, LAT2, ANKRD18A, LIF, SLC2A1, CCDC40, CYP27B1, NUCB2, SIX1, PLS3, ETV5, NUTF2, UTP25, PSMB9, KRT7, FRS2, RPS6KA3, HERC6, HPS1, RITA1, IPO4, IL1RAP, SSH2, SYTL5, CRKL, SACM1L, NUDT1, NAGK, ZNF57, ANKRD13C, DDX20, LARP1, PTPRR, DPAGT1, CDKN2C, ZCWPW1, GLRX, IDO1, PUS7, EIF2A, FRYL, CLEC6A, CLSTN2, GCAT, ILF2, DMPK, HMGCR, MID1, STRIP2, HIPK2, GNG2, TRIB3, FOXG1, CHD7, NHLH2, NUAK1, SLC38A7, TMC7, TGFB1, PTCRA, CYLC2, KRT6B, DDIT3, LY6E, GULP1, FYN, MAP3K9, JADE3, SRD5A2

Column: 41467_2024_45902_MOESM10_ESM.xlsx-Tab3_GSEA_GMT_Gene_Set-Unnamed_124
Genes (167): PSMC4, AVIL, CCT7, VDR, ENPP2, RANBP2, FST, CYP11B1, ERO1A, HDAC3, TFF3, HES2, TRIM2, MRPS31, FBLIM1, KLF4, CDK1, CST6, ASF1A, CHN1, RPS24, CEMIP2, MSMO1, MAP4K1, PRSS2, GDF15, NINJ1, LIN37, JUN, NPVF, HSPA1A, NAP1L1, CDKN1B, PIGQ, OCA2, CDH6, ASF1B, DNTTIP1, TENT5A, ATOSB, RAB31, LOX, PRRG2, LBR, C11orf58, PEX1, CFAP46, FLII, NCAM1, GRIN2B, FGF6, CDCP1, REPIN1, HAND1, VPS41, MAN1C1, MTHFD2, PWP2, NEK4, CD5L, BDP1, PLXNA4, CEP250, IGFBP6, TNFAIP8, FLT3, TENM4, TUBB6, MIOX, ANOS1, CHKA, PNLIPRP3, ANAPC10, COL5A1, MDP1, KANSL1L, HMGCS1, MYL9, SIGLEC12, MEP1B, NCS1, MYH11, MAP2K3, TAGLN, CBLN2, P3H4, GSTM1, EIF4E, CYLD, ALDH4A1, SREBF1, FOXN3, DMD, MT1X, MYF6, CASQ2, ZNF24, PCBD1, SPAG5, TG, BLVRB, KLF6, NRP2, PRPF40A, RBKS, COL12A1, RPL14, FOXJ1, ATRX, H2AX, NRG1, CEBPG, PCDH18, LXN, DRC9, FAM110A, PLXNB2, AIF1L, DOCK10, BCL6, USP6NL, EDN3, EVL, DNASE2, TBC1D24, EGFR, LCLAT1, NSRP1, RETREG3, NBPF10, NSDHL, MATCAP2, H1-2, AKR1B10, DAZL, STX6, LY96, SIRT5, SURF1, NSL1, SRSF3, CHD7, GCM1, PSMD13, STAG3, NDST2, ATP13A3, ADAMTSL1, BUB1B, TNNC1, MYC, USP34, BUD31, NXPH1, RRS1, NES, CHMP1B, CGNL1, BCAM, GPR101, CLRN1, MELTF, CMAS, DDX21, TFPI, PDHX, OGFRL1

Column: 41467_2024_45902_MOESM10_ESM.xlsx-Tab3_GSEA_GMT_Gene_Set-Unnamed_125
Genes (164): C3orf70, ZBTB10, SESN3, ZDHHC6, PTTG1IP, UTP14A, GATA2, MFN2, EVI2A, RELN, FOXO1, NGEF, TOB1, HSD17B12, MRPS5, TAGLN, ABLIM1, CHRM1, ACTR10, CCNB2, KIF2C, NME3, PHF21A, APOF, CDK6, FCGRT, RARS1, SCARF2, NQO1, LMNA, NCDN, ARHGAP42, PPTC7, HACL1, CHMP3, ODC1, ARHGAP19, MNS1, STRA6, CCT8, NISCH, CNBD1, LPIN3, UHRF1, PHOX2A, CYP11B2, FLT4, PA2G4, CYP1B1, CD81, TCF19, BID, CISH, CYP3A7, CSNK1D, DFFB, SUB1, RAB3GAP1, ELP1, EBNA1BP2, MAP2K4, ST6GALNAC2, KIF3B, BRS3, BDNF, ABCF2, TK2, ZC3H13, DEPDC1, LIG3, OLFML1, PPP2CA, RANBP1, MT1H, NR4A1, MAB21L2, SLC6A8, RADIL, RPS25, BET1, MYH9, BUB3, IFI16, ASMTL, PFKL, RAB29, CTH, MZF1, ZDHHC17, CACNA2D3, APEX2, BCL2L1, ESCO2, PCDH17, ALPP, SLC39A10, MINAR2, DPP4, TMCC1, PRICKLE1, GSTO2, CYRIA, IGF2BP2, DDX27, COL26A1, TEX30, H2BC12L, ZC3H12A, ZNF91, MED7, HSP90AA1, SLC25A21, CYP17A1, KBTBD4, EPHA2, HHIP, IQCK, SNRPD1, CDC123, SHPRH, NUSAP1, DOLPP1, BCL6, KLF3, PROSER2, MYBPC1, PCOLCE, MAP1LC3B, RGS5, KCNC3, H2BC21, MAP4K2, L3HYPDH, CYB5R3, ZFP36L1, BIRC2, POLR1G, FDXR, FUT3, AGTPBP1, TP63, RPL18, NPR1, ALOX5, ACAT2, NCOA1, RBM15, LHX2, NES, TSPAN2, G0S2, BCL9, POLR2B, SAR1B, FNIP1, PTPRJ, MYBPC3, CHL1, CREM, GSR, GATA3, KCNN4, PGK1, LRRC59

Column: 41467_2024_45902_MOESM10_ESM.xlsx-Tab3_GSEA_GMT_Gene_Set-Unnamed_126
Genes (170): TNNI3K, TACC3, H4C6, SS18, ESRP1, IGF1, NPEPPS, POLR2L, NR2F1, VBP1, TXNIP, TFDP1, LMO2, KRT14, POLR1G, NIPSNAP3A, PFDN2, NINJ2, TCF25, PDLIM7, RBL1, ELOVL6, CYP26C1, CSTF3, MTHFR, ADRA1B, THOC1, TYR, CEP55, TKTL1, USP1, GALNT16, ZNF280C, NDUFB8, MIA, AGXT, SYNE3, SPX, SP3, AP4S1, RPS26, SLC60A1, SLC16A3, H2AC25, WWP1, HJURP, MAP3K9, ESAM, SLC35D2, ASNS, FARP1, NRG1, SLC2A1, LYPLAL1, KISS1, ANXA1, ARL4C, HCAR2, LUZP1, GATD3, AKAP1, DEXI, ITPR1, MAP1LC3B, ASPM, CALU, KCNN4, ING4, HLA-E, CFD, GJC1, OLFML3, RAB27A, SOS2, DCTN4, HSPA4L, CYP2W1, RHBDF1, PABPC1, GEMIN8, TCP11L1, PRRX1, PTPRU, PSMD6, EYA2, GEMIN4, GFPT2, FRY, ZNF300, GLCE, TRIP13, SSBP3, CHN2, LRP1, ESYT2, SPC24, SLC7A5, UBE2S, PMS2, DLX6, AIFM1, BMAL2, HSD17B7, MRPS7, FRG1, PLPP3, H1-4, SUSD2, HPN, SLC2A4, BUD13, NUDT11, PDGFRA, ST3GAL6, RAD1, RSU1, THOC2, HAPLN2, RBBP4, PHRF1, OSR1, FOXF1, DDX41, ZNF208, KDM6A, ITPR3, FAM81A, KPNA4, DUSP5, MRPL57, PFDN6, FGF18, MOSPD1, CNGA2, ABHD10, RNF167, COLEC11, FLG, PPP4R3B, KCNQ2, EPB41, HYPK, CSRP2, NLK, MTUS1, MAP2K5, KCTD3, NUP50, PSME3, ITGA10, MFF, RRM1, NKTR, COQ3, RPL18A, GLA, TRPV1, ABCA4, MYOF, ZNF260, BGN, BIRC5, SLC1A4, RPA2, CYP27C1, CDKN2C, MAP4K3, DHX8, GATA6, FOXN4

Column: 41467_2024_45902_MOESM10_ESM.xlsx-Tab3_GSEA_GMT_Gene_Set-Unnamed_127
Genes (163): SERPINB1, APC, EID3, TMEM120B, TRAPPC10, MAP7D1, RNF11, CNGB3, TRIM16, TIMP1, HLA-DQB1, CSNK1G2, PRRX1, MAP2K5, GINS1, VAX2, ZSWIM1, DEDD2, CBFA2T3, FOXO1, DUSP8, PAMR1, BUD31, BBIP1, CACNB2, CDC7, S100A2, AKIP1, RECK, RRP1B, DAAM1, NME3, SYNGR2, RBBP7, MRPS9, PTPN11, TMEM176A, STK17A, KLF17, GPD1L, DHFR, KRT15, CBR1, WNT7A, THOP1, TOE1, CHST11, DDX47, SLC7A5, SYNPO, LAMP2, PLAGL1, PCNT, RTN2, SF3A3, CYP2A13, TGM1, CLIC4, ACAA2, CHST14, MRPS18B, MUL1, TNFRSF1B, BCL2L1, SATB2, GTF2H5, HDHD3, GLRX, SGCG, PLK2, PABPC4, RRP9, CRLF1, SUPT6H, TSPO, MYBL2, ZNF44, PCK1, GPR183, RPL22, H2AC20, PUS3, ZNF185, BMS1, MLF1, PPIF, LRRC61, SAP18, L1CAM, CCN1, FYN, DOC2B, RHNO1, AMPD3, HYOU1, C1QTNF1, MUC3B, GBP1, CD58, ERCC6L, SNRPC, CNOT9, IVNS1ABP, GUF1, ANPEP, CSE1L, MAP4K4, TNS1, TBC1D4, BMPR2, FANCC, GOLGA4, PLXNB1, MT1E, IFI27, GEM, MAP2K6, LRP2BP, SPATA20, CFP, FSHB, IDE, ORC1, RPS27, AQP5, FSTL1, PGF, LBR, OPLAH, PTGER3, MTURN, DDX51, KLF4, RDH11, CPT1A, TAGLN, ALDOB, KLHL23, FOXO3, RRP15, KDM3A, IRX3, NUP98, COIL, HAT1, PDGFRL, NHLH1, HLA-E, IL33R, PPM1D, NUPR1, AOPEP, ADD3, RPL19, ABCB6, CKB, VLDLR, PPM1G, FLRT2, GALNT3, MXI1, TADA3, PDE10A

Column: 41467_2024_45902_MOESM10_ESM.xlsx-Tab3_GSEA_GMT_Gene_Set-Unnamed_128
Genes (165): GHSR, GOLGA8B, SNRPF, TTYH1, UBE2C, DIPK1A, COPS5, HPRT1, POLR3G, RBL1, RPL23A, N4BP2L2, ATL3, RFC5, RCN3, LPXN, ETFB, ENPP2, CNPY1, KRT16, LMO2, ALDH1A3, WLS, HMCN1, RHEB, MTHFD1, CCNG1, PDLIM3, TCN2, TGFB2, FZD2, INSIG1, RBM14, MS4A4A, UBIAD1, PBK, MAP4K1, RPS27A, RNF2, CD59, KRT25, NMU, PANK3, TNFRSF12A, PDK1, CLIP4, SERF2, PDE6G, IDUA, INPP5F, IL1RAP, CLDN10, NCAM1, MGST1, BYSL, CCDC200, TMEM9B, TLR9, GPSM2, PPP2R1A, S100A11, SDC1, JAG2, RASL10B, TLE6, DCBLD2, CXCL11, FST, RAD54L, KLK10, FNBP1, MIER2, AURKB, MAP4K5, RBL2, PLXDC2, FPR3, FGB, SH3GLB1, PEA15, NOS3, CDH19, ALPK2, NTRK2, SMAD6, BCL2L1, TAGLN, GAB1, BNIP1, CTNNA1, CDC123, RORC, PARVA, GATAD2B, HMGCS2, ELP6, TCF12, DCBLD1, HTR3A, FLRT3, CNN1, MYCL, ATP7A, PTGER4, SDC4, LUZP2, ALDH3A2, RPN1, MAP2K7, PDHB, RHOF, CXCL3, CHST6, SRD5A3, FRMPD1, ZNF331, CDH6, COX18, SHPRH, LRRC41, PPIE, ZNF776, SSX2, USP34, MYBPH, TMC5, BBIP1, RAB27B, MAP2K6, FILIP1, LAMC3, CYP2C19, GTPBP2, SDC2, KRAS, SYNE3, TMEM163, CAMK2N1, YME1L1, NBN, STK17B, CLDN3, PPP6C, IFNA6, ALDH7A1, NTRK3, WDR62, MAPKAPK2, SLC7A1, CHSY1, NEDD8, EIF2AK3, PTPRZ1, TBCA, HIVEP1, ZWILCH, DDX49, MYEF2, HNRNPA3, GJA1, GNA15, KIF26A, LCE2B, GAPT, VARS1

Column: 41467_2024_45902_MOESM10_ESM.xlsx-Tab3_GSEA_GMT_Gene_Set-Unnamed_129
Genes (165): KLK13, MIF, EPHX2, SLC1A3, ZNF703, B4GALT3, GATA1, H2BC15, OXSR1, MBNL1, RPN2, COX11, ALPP, UPK1A, RPS15A, MT2A, JUNB, CCDC87, TEK, KDM7A, PPP1R14C, MCUB, GPC1, PROSER1, PEBP1, LUC7L3, ANKRD10, CAMK2A, FMOD, NUMA1, DUSP5, MYRFL, TMEM106A, RNF111, C14orf93, LSS, OMG, MMP14, PSMD1, IFRD2, CDV3, FTO, MBD1, MINDY1, MGMT, CDKN2AIP, EVA1C, DCN, HBD, STRADB, MAFF, SCARB1, RPL24, CAMSAP1, CDC25A, TPR, FN1, ELMO1, RNGTT, LMNB2, H2BC21, GAMT, GABPB2, VDR, OR10H3, NCOA1, SFT2D2, PKIA, MYBBP1A, SRSF7, TNNI3, SATB2, F2RL1, GANAB, POLA2, CNTNAP5, GPX3, FUBP1, ROCK2, SLC27A2, TPGS2, GMIP, TMSB4X, RCOR1, CENPL, KATNBL1, CD1D, ACTN1, PWP2, KMT2E, DDX55, ATAT1, STX3, PTGS2, GOSR2, PPP6R1, STEAP2, DEDD, TXNRD1, NPEPL1, TMEM121, ZNF385D, ADAMTS4, MAP7D3, GCLM, PCOLCE2, CYP4A22, PTTG1, RAB3GAP2, PPM1J, TMED7, EMILIN1, NCS1, SAT1, SESN1, KRT17, RSPO3, TMEM100, PGAM1, MAPK1, ECT2, GATA3, EZH1, HOXB7, RUSC2, NADK, MAP3K1, AGA, ITGB1, SDHB, LEMD3, ASB4, PCDHA10, RAB8B, TRIP6, SPOCK1, BOLA2, LETM1, CITED1, GNL2, SRSF2, MDC1, KDM4A, GALNT3, NFYA, GLRX3, MCF2L, DSC2, PDGFRL, SDC3, BRIP1, STMN3, NOPCHAP1, DUSP11, XK, CIB1, HOXB13, INHBA, RPS28, LRIG1, CTNNA1, NCBP1, RPS24, MYBL1, ACACA

Column: 41467_2024_45902_MOESM10_ESM.xlsx-Tab3_GSEA_GMT_Gene_Set-Unnamed_130
Genes (168): GLP2R, FOXD4L3, ZNF580, TMEM125, F2R, LBH, DDX56, FTO, ZBED2, GGNBP2, C6orf58, GALNT11, TMPO, DDAH1, AFF4, FBXO5, PPP6R2, POU4F1, UHMK1, RAD54L, RPS29, NUP210, H4C2, PRDM1, TMEM154, SKIC2, IKBKE, BORCS7, GAPVD1, ISCU, GPX4, HDLBP, CCDC198, KRT19, ZFAND3, EPB41, SMCO4, FABP3, HOXA2, PRAME, FOS, MTOR, CNRIP1, ZNF318, ATP8A2, AGO4, PGRMC1, RRAGA, RBM47, NREP, PFKP, AKTIP, RTRAF, TPD52L1, COL20A1, PLCD1, OGDH, UBR7, MAP3K11, PDK2, CDH11, CYS1, TMEM106A, RPLP0, EXOC4, NR4A1, PADI4, TOX2, CCDC150, LAS1L, RPL26, MAFF, BOP1, HLA-DPB1, CLASP2, JMY, FKBP5, GPATCH4, SCD, CDKN1A, PDE1A, CYP7A1, HSD17B11, POM121, PAPSS2, MAP3K12, IL33, PVALB, MAPKBP1, AASDHPPT, RAVER2, SLC39A2, TEAD4, CDC25C, NAF1, GATA1, SRSF1, CLCN5, GRN, MAPK10, UQCR10, SNRPA, OPN3, MFSD2A, PKD1, ST3GAL1, SCAMP5, RTN4R, AHR, GLRX2, PNRC1, GCSH, UBE2C, VPS54, NHSL3, TIMP3, FLRT2, CTSB, GNL3, CDC42, SBNO1, EHMT2, GFPT1, OTULIN, HS1BP3, EDA2R, MYO5B, SDC3, TM7SF3, GYPB, EPHA1, RFC1, ISOC2, EIF4E2, PIM2, PARD6A, KRT23, FBN2, QDPR, IER3, COMMD3, YIPF2, IGK, ADAM19, SHCBP1, PPT1, RAPGEF1, HNF1B, RIT1, MDM2, P2RX7, GTF3C5, CD151, ZFHX3, SLC40A1, CHST2, IRF1, CXCL1, ECHS1, COL4A5, FNBP1, TNFAIP6, NT5C3B, CSF1, ID2, H2BC3, SGCB, ABCB9

Column: 41467_2024_45902_MOESM10_ESM.xlsx-Tab3_GSEA_GMT_Gene_Set-Unnamed_131
Genes (162): PLAG1, TM4SF1, KRT8, BRD2, MCM2, CDIN1, CRCT1, CHGA, PTCH2, PITRM1, RAPGEF6, TMEM129, TCIRG1, TIPIN, RPL27, NDUFS3, BCCIP, GEM, MCL1, TMC6, MYCBP2, PES1, PKNOX2, TNNC1, CNPPD1, PPP6R3, NMB, L3MBTL3, PSD4, COX7B2, MCOLN3, FOS, MAP1B, UCHL5, GPR183, ADRB1, CDH17, ABCE1, BORA, CHST11, H2AX, CDC6, CD99, PDE4B, CPEB4, FOXN4, PAIP1, HLA-A, VANGL1, AMIGO2, ATG4A, ASB2, SMIM26, NME4, SLC15A3, ZNF185, HMGCS1, CNN3, TAX1BP3, CIP2A, RBM8A, TNNI1, ERAP2, GLCCI1, AURKB, ELF3, CKLF, SCML2, SLC35F2, VAT1, PODXL, APOBEC3G, GATA6, MEIS1, DUS2, MAD2L1, PSMB10, ID4, PHOX2B, SEC24B, ZNF365, PIP4K2A, JPT1, KRABD3, PAK2, XPO1, CARS1, DDX3Y, TFF2, PCK2, CNTRL, SLC15A2, IER5L, GPATCH4, MAP3K12, EXT1, LAMC1, ANTXR1, MAPK11, F12, UBE2V2, COL3A1, APAF1, RARB, RDH5, PRRX1, IGSF8, SIRT6, MAFB, ALDH4A1, RAB10, CLCN7, PMPCA, PARD6B, MN1, PSMD12, F2, SLC19A1, OR52A1, HMGN2, SACK1A, MPC2, PFKP, RFC4, SEC13, NT5E, EFNA5, HSPA6, ID2, RUNX3, DYNLT2, SCARA3, ATOH8, RO60, CSGALNACT1, CLIP2, POLE4, GCNT3, GLIPR2, FASN, SAT1, KCNK3, HIC2, PSMD7, MAPK12, ARRDC4, DGCR8, CLN5, GADD45A, RALBP1, CACNA1E, PTP4A3, PCDHB13, THSD4, DAZL, NSD2, RBBP8, COL5A1, BAK1, ZNF286A, MAGEB1, TIPARP

Column: 41467_2024_45902_MOESM10_ESM.xlsx-Tab3_GSEA_GMT_Gene_Set-Unnamed_132
Genes (165): PAX9, JUN, DCAF4L2, MTCL1, NCOA1, SOD1, COL10A1, PKP1, CLDN9, MAPK12, AASS, PMEPA1, KNL1, SP3, LIN7C, SLC25A10, FBXL8, ITGB1, FUBP3, GDPD1, TACC1, TSFM, BTAF1, UHRF1, GTF2B, ADGRG6, CCER2, EIF1AX, CDH4, CUL4A, PLAUR, WFIKKN1, KLF9, GADD45G, CDC7, IGDCC4, EFEMP1, DAAM1, PSMC2, NFXL1, TEFM, PSMD12, MRO, HSPBP1, RPL3, CMTM6, PDHA1, HR, PSMD6, FLI1, CORO6, NONO, ELOVL3, TM4SF1, RHOQ, NEIL3, RGMA, PLCE1, DHODH, COL5A2, MANBA, COX16, VCPKMT, CTTNBP2NL, COL8A1, HRG, PFKFB3, PM20D2, MAP3K6, HIVEP2, ATP6V0B, FREM1, GLCE, GALNT17, FEN1, NOX4, TGFB2, DIAPH3, TNFAIP3, DUSP2, TOB2, MORC4, PLK2, TRADD, CPXCR1, GBA1, PCDHB14, PRIM1, WIPI1, CLDN14, OTUB2, MBOAT1, EPHA2, ALDH1A3, RFX1, USP34, NAMPT, MAPT, GBF1, AGO2, SLC37A1, TNS1, RIGI, KRT8, MAPKAPK2, BRCA1, TUBG1, LAMA3, FOXP2, SDHB, GLRX2, VCX, NCKAP5, CORO1A, CFAP20, GLTP, NARS2, TNIP3, FKBP4, RPS7, ONECUT2, SIX1, PSMF1, IL6, KIF14, MFHAS1, PRP4K, MAP3K13, NCR1, C22orf31, PDE7B, PALM2AKAP2, MCM8, NOL3, SDF4, NFKBIZ, MYB, C2CD2L, ZNF451, PCNP, GBE1, UBE2E2, CAMK2D, SLIT2, IL1B, GALNT18, CDA, MAP1A, DENND1A, PRIM2, ELOVL1, ESR1, TLK1, OTUD1, PLK1, THNSL2, SOX4, LCP1, CREBBP, TBCA, GDF15, UNC93B1, SSTR4, KIF22, SMARCA1

Column: 41467_2024_45902_MOESM10_ESM.xlsx-Tab3_GSEA_GMT_Gene_Set-Unnamed_133
Genes (158): FAF1, MAP1B, SELE, TMEM175, CCNA2, VASH2, LRP8, SPRED1, MUC1, EPHB1, IL13RA2, DPF1, KRT9, ASH1L, GRPEL1, TPM1, TSPAN12, DDI1, CEP55, FAM111B, SC5D, UBE2C, GNAI1, JUN, RNF187, PTPRE, TP53BP2, ARMCX5, MYL4, CHEK1, ALYREF, MEX3D, DRAM2, RPL30, KRT1, UBXN6, PRUNE1, FRK, PTCD2, LAPTM4B, ALDH3B1, H1-0, CTCF, SERINC3, PCGF5, TCAF1, MAPK13, TMPRSS15, ANG, IGF2BP2, TMEM156, DLC1, CRNN, RNF2, COPZ2, RESP18, DTWD1, SNCG, FTSJ1, TFF3, ENO3, HAS2, CLN3, EZR, NRG1, CUL3, FZD6, APIP, CD93, UCK2, NDUFV2, PCDH1, APPL2, PIK3R3, WIZ, LUZP4, MCC, MYH13, KIAA1217, MELK, RAP1GAP2, RIMBP2, PDGFRA, TNNC1, MT1A, KLHL15, MYLK, SCD, POLD1, UQCRC2, ETV6, DENND2A, BEND6, CNOT6, NOD1, RAB43, YWHAE, ANP32B, NGF, KDM5B, CKAP2L, ANXA2, NUDT21, IVL, PARD6A, SIPA1L3, RPA2, MYL9, CXCL5, ERV3-1, NT5C2, SEC14L1, GNB5, PTPN22, DEF6, BCL2L1, PPIL2, CBX2, SORBS1, CEP20, PCNA, MAP3K14, MASP2, DNAH12, DHPS, PLAAT1, PSMD13, B4GALT1, TTI1, SYNM, CHD6, H3C12, UNC13B, GEMIN2, HYLS1, CDCA5, FTH1, GNG4, TNS3, C18orf21, MCM3, S100A4, PMP22, BMP5, PSMC3, MPRIP, FANK1, ZNF616, HSPB8, BRCA2, SLC25A5, H2AC17, INSIG1, CAPRIN1, COX6B1, RAD51C, PFN1, SLC16A1

Column: 41467_2024_45902_MOESM10_ESM.xlsx-Tab3_GSEA_GMT_Gene_Set-Unnamed_134
Genes (156): DVL1, TRIR, SFPQ, FBN1, ARID4A, GLTP, ATP1B1, ST6GAL1, KAZALD1, BMAL1, TEX14, ACHE, DDX1, PDK1, CANX, GNG2, DHX15, FRZB, OGFOD2, GM2A, STAU1, ATXN1, PLPP3, AKR1B1, OGA, NT5C3B, GNAQ, CCNF, AGK, INAVA, IFITM3, ARL13B, SLC9D1, NRCAM, MAZ, NAB1, POLR1H, BRD4, PCF11, EVA1A, DDX4, PBX2, TSPAN4, GCA, CHRM5, TRIP6, SAT1, DBNDD1, PDCD1, SCAND1, HEYL, MDK, TXNDC15, ING5, CA2, KLF4, MAP3K2, RBPJ, CRISP1, RERE, IGFBP5, H1-4, SIX2, MCM7, CCNB1IP1, COL11A1, WRAP73, ERGIC3, SMOX, GOSR1, CALB1, DMTF1, MAPK14, F2RL2, DGKA, ZNF423, PMP22, RNF19A, DKK2, UBL5, TMED10, CRMP1, CUL9, TGFB1, GGT5, TSPAN11, METTL23, ZNF652, GTPBP4, TLR2, NMT2, PNN, STATH, FAM107B, PGAM2, DCUN1D1, STC1, WSB1, COX7A2, CLUH, CABLES1, NUPR1, HMGN1, CALCR, G3BP2, SNN, TPM1, RPL31, CDK1, TADA2B, THNSL1, BUB1B, CRX, POLR2L, SCP2, RAD21, GFM1, MAP1LC3B, KLHL7, MCM2, GAS1, PSMD7, LMO4, DUSP26, COL16A1, FTO, LRRC32, PNPLA3, MRPS21, DLST, TACR1, RMI2, PSMA3, RAC2, GTF3C4, PSMC5, ANXA13, MBP, LGALS3BP, NUP58, TAOK2, KLF12, DDX43, ATP11C, DICER1, CNOT9, CCDC69, RAB11FIP1, MRPL40, ADM, MAPKAPK3, ATP1B3, UBE2C, IPO9, PLA2G4A, ICMT

Column: 41467_2024_45902_MOESM10_ESM.xlsx-Tab3_GSEA_GMT_Gene_Set-Unnamed_135
Genes (159): CSGALNACT2, GPR132, KRT31, MKNK2, TNFSF15, KLK7, ZMYND8, NFKBIE, ISLR2, CA2, PDSS1, EBF1, RPL9, TSPAN2, NAV2, WNT5A, EIF4G3, ZIC4, TOR1AIP2, RABEPK, PABPC1, CSNK1G1, CCDC25, TAF11, FZD4, PRLHR, IGFBP4, PEX11A, RPP25, REEP1, R3HCC1L, BTG2, ANXA1, CELF2, GALNT1, CIITA, MLF2, DKK1, PIGP, MAP2, DEFA5, SRSF10, SOX3, CDCA3, SYPL2, TUBB, ANK3, ZNF589, SLC16A10, LPCAT1, IGFBP7, BRD8, GADD45A, CEACAM3, DHX33, ICMT, SMARCC1, PSMD10, ZNF281, PLIN3, GPX2, FSAF1, JADE2, ORC5, UNG, TNFRSF11B, FAM47E, F2R, TSLP, CUL1, RGS2, RAET1G, KIF20A, YTHDC1, PPP1R7, PPEF1, STAM, EGR1, TCF4, DDIT3, PGF, MGME1, PLAG1, RASAL1, HDAC2, TTLL3, NEURL1B, CKAP2, STX1A, ST3GAL1, MRPL40, CNNM3, RNASEL, YWHAQ, DDX11, RPA1, ARHGDIA, ORAI1, BCR, TRPV2, TOM1L1, CRYGB, RPL32, COL5A1, ANKRD6, MAPK15, COL4A6, SH3GL3, AHCY, ACKR3, SERPINA3, LPXN, DNAJC15, GTPBP4, SFRP1, ERRFI1, GPR3, PRAME, CEP104, SERPING1, RPN1, NPR2, F5, SLC7A11, BHLHE23, LSM7, LIPH, KLRG1, TPM1, GON7, COX15, PAIP1, ZFAND2A, PDK4, NXT2, PHKG2, ESRP2, METRNL, MREG, SLAMF6, MAP3K3, MRTFB, PMEL, TASOR, SOCS3, NCAPH, PCNA, PNMA2, EIF3F, CCNE1, UBR5, IPPK, FANCA, ASPM, SLC16A7, L3MBTL2, ATF7IP, FABP5, CHRNG

Column: 41467_2024_45902_MOESM10_ESM.xlsx-Tab3_GSEA_GMT_Gene_Set-Unnamed_136
Genes (156): GYS2, RECK, RPA2, UPF1, TUB, DHX37, GEM, SPARC, DCAF6, CAP1, GPR161, ZMYND11, PLOD3, BUB1B, MN1, RGS16, SULT1A1, NUDT11, IGFBPL1, THAP2, DEFA6, MAP7D2, RPL34, TP53I3, EMP1, PIMREG, KCNE2, RRAD, H2AX, CNP, GPR157, ALDH2, CLCN3, C1R, COL5A3, FAM9B, PARP1, PSMD13, PKIA, GPR156, LOXL4, MID1, GRSF1, PRKCA, ENO3, MRPL12, CFAP298, MST1, CITED2, FLNB, VNN2, KPNB1, SLC39A2, P3H3, PRKD1, PTPN1, TMPRSS15, RPS13, EMG1, IKZF3, CYP2C9, MPLKIP, PGLS, KANK2, DKK3, C1QTNF1, GMIP, AURKA, CTPS1, ATP5F1C, SLC11A2, CDK18, SMC6, CCNF, SOD2, LRP10, MST1R, SERTAD3, C2CD5, HTR1E, IDS, C10orf71, C1QBP, RECQL4, C1orf115, PDZRN3, FZD8, TTLL4, LRATD2, ADGRL1, TMEM255A, HSPA4, SLC1A1, NIP7, REV3L, TEX264, CXCL5, MCL1, CSH1, CEACAM6, DIO3, ITGA6, ZNF91, ATP6V0D1, CCHCR1, NAV1, MAP3K14, CTSK, H3C13, PLAGL1, CA13, PAK1IP1, KLF9, CLEC4E, FADD, GORAB, SPC24, REM2, ADM, KLF10, DDO, CENPF, FANCA, PSD3, FYTTD1, ACHE, GIGYF2, PIM2, LAYN, SORBS2, TANC1, LMO7, CCDC3, CLK1, CDR2, GNAI3, H2BC13, KIR2DL3, SAPCD1, ST3GAL2, MAP3K4, CNTN1, CYB5A, PPFIA4, VDAC1, LRCH1, CLIP1, IGF1R, PABPC4, ZWILCH, PRKD3, RBMS1, SOX8, ALOX15, MAPK4, BRF1

Column: 41467_2024_45902_MOESM10_ESM.xlsx-Tab3_GSEA_GMT_Gene_Set-Unnamed_137
Genes (157): DNAH2, DOCK11, PELI2, CHML, TNFRSF21, CRACDL, HLA-DOA, CSHL1, INSM1, IL11RA, ADIPOR1, SMARCC1, HDHD5, MSX1, RRAGA, DR1, ARAP3, KCNA1, NDUFAB1, ZNF804A, PIGT, DNAJB4, EDN2, HDAC9, PAPSS1, RPL35, CFAP36, ALG10B, DRC9, SLC37A4, GP5, PTTG1, MARCKS, GNB1, OGFRL1, SLC20A1, PLAGL2, MRS2, RTCB, ITGA6, ZBTB3, ATP6V1C1, RSF1, HGD, BEX1, CTSS, TTC3, KRCC1, GLRX, EDF1, APLP2, MAPK10, CLDN11, GPR174, HELLS, HELZ, NIBAN1, KATNB1, ID1, MAP3K5, ZW10, POLM, PTPRT, RNF19B, ACSF2, SBSPON, POGK, PPIL1, GPR160, IFIT1, ZNF248, FBN1, IRAK1, TMEM145, PTPN13, PCBP1, MID2, NBL1, DSTYK, HS1BP3, GTF2E2, RNF144A, PDCD1LG2, RNF114, HMGB2, MUC20, LIF, MYBL2, DESI2, GCNT1, FOLR3, MAPK6, FAM174A, CAV1, IL6, PIP, MYOD1, KIF4A, KLHL24, TNS2, VSTM1, IVNS1ABP, ME1, G0S2, DDX46, FBXO5, OSMR, DEFB103B, TAF9B, TMEM64, GUCY2D, DOCK9, MAB21L2, CFAP97, EXTL3, COL6A1, PTHLH, DTL, GNPNAT1, PIAS3, SORBS2, NFKBIL1, KLF9, JCAD, PTGER4, GLI2, FOXN2, RAB5A, BRF2, TUBA1A, PDGFA, HAT1, HSPA9, NAV2, SEC23IP, PHLDA1, ARHGAP11B, ZNF580, APLP1, RFC3, CBR4, ALAS1, GATD3, CNTN3, DHX8, C1R, MFSD6, PSMD14, FANCD2, ATR, SCN3B, FOXJ1, RPL10A, GNA15, IZUMO4, H4C14, KLF2

Column: 41467_2024_45902_MOESM10_ESM.xlsx-Tab3_GSEA_GMT_Gene_Set-Unnamed_138
Genes (154): GPSM1, SPINK1, SSBP2, JAKMIP1, CITED4, RTN1, KRT18, BRIP1, MYO15B, CSNK2A2, MAPK7, GNE, MNAT1, ZCCHC10, GPR84, MCM5, PA2G4, SNRPD2, TESK2, ST3GAL3, TMEM138, ATP6V0A2, ZNF853, ARSJ, LAMB3, ELL2, HBEGF, SULF1, KCNE4, ATM, KHDRBS3, KLHDC8A, LHPP, POLD2, KRTDAP, MTF2, USF2, ZNF185, MAP3K6, TMEM41A, SLC25A4, CPA5, CORO1C, NOP14, AP3D1, DMXL2, SLC12A2, TUBB2A, PSMD4, CAMKK2, COBL, GPX3, EGFR, C1GALT1, MRPL36, CGAS, CYP3A4, ABCC5, TBK1, FBXO32, ANPEP, HAUS6, SLC7A6, CXCR4, DPP3, WDR33, GMEB1, ODC1, GAS7, ZNF550, CDC42EP2, OSMR, KLF3, POLR3E, DPF1, IL13RA1, USP12, PLXNC1, TMEM87A, ABCA5, PNP, FGFR1, NCKAP1, PTX3, DHX9, PIK3R2, ARF5, EIF4E, CFAP100, GSAP, NELL1, NLRC4, SF3B1, EIF2AK2, BMP2K, SLC39A14, GABRQ, CHKA, FKBP5, SFN, GLI3, KLF7, ACTR1B, PSD3, CEP55, MBOAT7, RMP64, CSN2, VCL, GSDME, ZNF318, ZNF862, DNMBP, FGGY, CCSER2, YWHAH, COQ10A, HIKESHI, HIRA, NUSAP1, CELA3A, TPCN1, AK3, APLP1, PCBP2, REXO2, FAM107B, LSS, RPL35A, AEBP1, FAT4, GPD1, HDAC5, CHD7, CYP2A13, RIMBP3, RUNX1, APOL6, ASNS, FAM222A, SPATA6, C11orf87, CST4, PTH1R, DEFB104A, MXI1, CDC25A, KIF5B, AGER, EMC9, RIOX2, DNM1L, CHI3L2, GPSM3

Column: 41467_2024_45902_MOESM10_ESM.xlsx-Tab3_GSEA_GMT_Gene_Set-Unnamed_139
Genes (156): COPZ1, PTN, LIN9, SLC22A6, KIFC1, MDM2, GALNT3, FNDC3B, CYP1B1, SEC11A, COL25A1, GPLD1, MAP3K7, ZNF675, OCLN, DHRS2, NUMBL, OPN3, FBLN2, EFNA3, ATP6AP1, OAF, FLI1, ZRANB2, CAMK2N1, CSN3, SULT2B1, RPL22, GCHFR, GADD45G, EDN3, TTC27, SERPINE1, NCLN, SLCO4A1, RUNX2, CORO2A, AHSA1, FOXD4L4, WNT10A, KAZN, UTP25, GRB10, CYBRD1, TUBAL3, DCUN1D1, EPC1, POLE2, FNDC11, PTDSS1, ZCWPW1, DOCK2, NFIC, CENPA, SLC1A4, GHR, LMLN, ETNK1, IL17RD, NTAQ1, GLUD1, INHBB, CSRP1, TLCD1, PHACTR2, PLCB1, CFAP70, POU3F1, GLOD4, RAPGEF4, CPT1A, PMAIP1, TDRD3, RB1, CDADC1, SRXN1, GYG2, HOXA13, TMED2, PLK1, FBXO32, SSRP1, CEBPB, RAD51AP1, LPAR1, PCDH18, MRPS18B, SDHC, CD74, BCCIP, DNAH3, RPL30, POLG2, SMC2, H1-2, IGFBP6, TRAF5, ANXA1, CHRD, RPL36, BAZ2B, NAIP, DYRK3, GRIK3, HS3ST3B1, ZNF18, EEF1A1, HNRNPU, STYK1, TRIM73, HACD2, MNAT1, NDRG1, BRIX1, TFAM, RPS28, CPE, TACC3, CYRIA, RNF113A, MAP1A, TTK, CD302, IL1R2, UPP1, ARHGEF33, MLLT10, NFKBIZ, FOXL2, MAPK8, CASP1, POFUT1, MYC, PRNP, PCMT1, TRA2A, GOSR1, PLCD1, BCOR, LRIG3, SIPA1L2, CNTFR, CELF4, SCN10A, ELOVL6, NUDT5, HAUS5, DEFB106A, TAPBP, CCND1, PXN, KIF23, ARGLU1, SPINK5, LLGL2, CHRNA5

Column: 41467_2024_45902_MOESM10_ESM.xlsx-Tab3_GSEA_GMT_Gene_Set-Unnamed_140
Genes (152): RUNX3, EIF5A, PLPPR3, SST, TRIP10, DOP1B, MED8, SPN, ARL4C, VCP, IL5, ZCWPW1, C1orf210, ALDH1L1, BCAT1, IRGQ, PARD3, GMIP, PDSS1, HDDC2, ACTC1, H2AC4, PPARGC1B, MLLT3, ARHGAP33, LPL, PACSIN3, MTX2, RPL37, MSLN, ANKRD18A, HYOU1, RGR, REEP1, RSRC2, SMARCD3, ABHD2, NASP, INSM1, CHD2, IFI44L, GRID1, PHB1, ZNF711, SLC7A11, AREL1, MRPS15, INSIG1, ALX3, RIC3, BCL2L11, GINS3, PRB3, TMEM33, IFI6, GOT2, ING4, QRICH1, TMSB15B, ZBED2, RAB29, MTLN, CST11, LMCD1, ME1, ATP5PF, RNF182, COL9A3, MFAP2, PCNA, NEDD4L, MAFG, DPY19L1, KCNQ5, VARS1, MAPK9, WSCD2, CD81, MAP3K8, PLPP3, CP, BRK1, LOXL4, BCAR1, GNAI3, VTN, GJB2, DOCK3, CLU, QTRT1, EREG, POLR1D, DIMT1, CAPN5, CHEK2, TBC1D9, SLC25A20, FIG4, SPARCL1, CYP4F12, HS2ST1, PPFIBP1, CENPK, TOP2A, NAP1L1, FUCA1, NHLRC3, SAP18, CHAF1B, SETD1A, DEFB118, NDRG1, MYL1, ORC6, PEG3, RHOT1, AMPD3, CSN3, GRAPL, PTP4A3, HELLS, STRA6, PLEKHB2, PLS3, COL6A1, GATA2, B9D1, LCE1E, SIDT1, CCND2, SDHAF4, PGRMC2, PHF14, PLK2, COX8A, DBP, STX3, DNM3, GMNN, INMT, PLOD1, SPRY2, SERPINB2, CTH, GSAP, MSX1, RGS13, PROP1, RBM14, IFT57, SLC25A2, FAM193A

Column: 41467_2024_45902_MOESM10_ESM.xlsx-Tab3_GSEA_GMT_Gene_Set-Unnamed_141
Genes (152): SPIRE1, ISG20, COQ2, GREM1, AR, DIO2, MYT1, ISG15, SLC5A12, SPINT1, HMOX1, CTDP1, ETV3, GLIPR1, BHLHE23, COPS4, APBB2, CAPG, RPL37A, SLC25A15, GABRA4, CST4, SLC44A4, LPCAT2, DLGAP4, OTULINL, AOPEP, PSMB5, ABCB1, PMAIP1, B4GALT1, MTRR, KLF7, ACSL1, RRM1, WDR1, PSMD3, PPAT, PFKP, MEST, CPEB4, H3C2, PPL, AURKA, STMP1, NMU, GCH1, SNX22, NRGN, PTX3, MAP4K1, ZDHHC20, ANP32E, PPFIA2, TMEFF1, DIS3, ACADL, PRMT2IP, PPARGC1A, GSTA4, COQ4, CHTOP, SNPH, CBLN2, MFAP3L, TP53BP2, PASK, NDUFB9, MNS1, RAE1, SERTAD2, LIF, DLX1, MRPL18, SPTBN1, RFX5, IDH2, ADA2, GALR3, POLG, CCSER2, NUDT10, CENPV, CCNY, GAREM1, TIGAR, TACC3, GALNT6, ALOX12, INSIG1, POLA2, LYPD1, MAPKAPK2, TOPORS, LST1, GABBR2, BRMS1, TOP2B, MGP, RPP30, CD2AP, CEP43, C6, ALKBH1, ATOSA, DOCK5, MUC5B, FNDC3A, SYNPO2L, GUCY1A2, CDC25C, GSS, PPIF, GDF15, NPHS1, DEFB123, RPA2, ELF4, KCNMB1, DCAF10, PTPN13, RGS4, KCNC2, ZDHHC11, TRIM45, CROT, USP6NL, MACO1, COMTD1, ZNF638, TNNT1, SMG5, CEP68, GUCY1B1, PPARD, NFASC, NFE2L1, GNB1, PLS1, CASP4, KLF4, LGALS13, RAVER1, HSD17B7, B3GNT5, SCAMP2, COXFA4L2, SATB1, F2RL1, EMP1, LZTS1, TSC22D1

Column: 41467_2024_45902_MOESM10_ESM.xlsx-Tab3_GSEA_GMT_Gene_Set-Unnamed_142
Genes (150): BANF1, SMPDL3A, CD48, PTPRD, NNAT, PKD1, FKBP1A, MSMO1, GNL2, FANCD2, CXCL1, SERPINE1, CCDC136, ZNF488, CTSD, PAM16, WNK1, HAPLN1, NPDC1, ABTB3, AKAP13, TNFAIP6, MEIS2, ITGB4, RRM1, CREBL2, ARMC2, CCN2, GOPC, PPP1R3C, KALRN, MICB, LACTB, URB2, HPSE, CST5, SPATS2L, ITGB2, ITM2C, GSDMD, SYNCRIP, PPP1R35, COX17, TNRC6B, COL1A1, KRT27, RCL1, NGRN, PSMD13, CCR3, ARMCX3, MT4, MUC19, SLC39A6, FRMD6, SCGB1A1, MAP2K6, DNAJC1, CDKN2B, STX16, EXOC5, MAP4K2, CFDP1, H3C10, KCNK3, NAV3, PRRX1, RERE, FZD8, HSD17B10, SMARCA2, GSTZ1, SQLE, GTPBP6, KLF9, PHRF1, IL32, B3GNT3, UMPS, VASP, COL5A1, PINK1, RAVER2, LY6E, TAGLN, FBN3, RPL38, RPL36, WDR45, HAT1, PAGR1, FIRRM, H2AC11, RLN2, GYPC, LSM4, USH1C, SOX4, PROS1, HDAC2, HYCC1, MEF2C, BTF3, AHNAK, MEPCE, PRELP, DKC1, HOXC8, CEP78, RANGAP1, SHTN1, POLDIP2, ABAT, DEFB126, CHSY1, HAS2, SPTLC1, P2RX2, LTF, NEIL1, APP, MNAT1, CBLL1, DPEP3, OTOF, RAD51AP1, RNF14, TOX3, CBX8, MORF4L2, MAFB, SPOUT1, PVALB, PLEC, HIPK1, ADAM11, YPEL5, KCNJ5, KLHL9, RCCD1, MAPKAPK3, PRDX4, SLC20A1, HMGB3, SATB2, SCHIP1, CHRNA6, FTHL17, DGKG, ZBED5
